Paper: PMC9620656
Source: Rummagene, which extracts columns of genes from supplementary tables. Genes are given as human symbols even where the study used another organism, and not in the table's order.

Column: 12920_2022_1373_MOESM1_ESM.csv--Unnamed_1
Caption: four algorithms (Degree, EPC, MCC, and MNC) (Fig. 5a, b, c, and d). Table **S1**  Supplementary Material 1
Genes (20): BTK, CD4, CD53, CSF1R, CXCR4, HCK, IKZF1, IL10RA, IL1B, ITGAM, ITGAX, ITGB2, LAPTM5, LCK, LCP2, PTPRC, RAC2, SELL, TNF, TYROBP

Column: 12920_2022_1373_MOESM1_ESM.csv--Unnamed_2
Caption: four algorithms (Degree, EPC, MCC, and MNC) (Fig. 5a, b, c, and d). Table **S1**  Supplementary Material 1
Genes (20): BTK, CD4, CD53, CSF1R, CXCR4, FCER1G, FCGR2A, HCK, IL10RA, IL1B, ITGAL, ITGAM, ITGAX, ITGB2, LAPTM5, LCP2, PTPRC, SELL, TNF, TYROBP

Column: 12920_2022_1373_MOESM1_ESM.csv--Unnamed_3
Caption: four algorithms (Degree, EPC, MCC, and MNC) (Fig. 5a, b, c, and d). Table **S1**  Supplementary Material 1
Genes (21): CCL5, CCR7, CD2, CD27, CD38, CD4, FCGR2A, GZMB, IL1B, IL2RB, IL2RG, IL7R, ITGAL, ITGAM, ITGAX, KLRB1, LCK, MCC, PTPRC, SELL, TNF

Column: 12920_2022_1373_MOESM1_ESM.csv--Unnamed_4
Caption: four algorithms (Degree, EPC, MCC, and MNC) (Fig. 5a, b, c, and d). Table **S1**  Supplementary Material 1
Genes (20): BTK, CD4, CD53, CSF1R, CXCR4, FCGR2A, HCK, IL10RA, IL1B, ITGAM, ITGAX, ITGB2, LAPTM5, LCK, LCP2, PTPRC, RAC2, SELL, TNF, TYROBP
